Source: Rummagene, which extracts columns of genes from supplementary tables. Genes are given as human symbols even where the study used another organism, and not in the table's order.

Genes (1635): ADAT1, IFNLR1, EFNA4, ESRP2, CEP15, CIAO2A, RHOU, TM2D2, IARS2, SERINC5, GRTP1, H2AC25, CYP39A1, KLHDC9, GABPB2, SELENOO, XBP1, WIF1, JKAMP, DHDH, OCIAD1, PYCR3, ZNF404, CHMP4C, SLC35B1, H2AC19, MALL, TALDO1, SUV39H2, PDIA3, BEND4, ZNF334, ELOVL2, SEC23B, SPINK5, CFAP70, PFKFB2, NPY, RAD51B, TNK1, OR51E2, IRF7, COPB2, RETREG2, CYB561A3, CLN8, SMIM31, ERLIN2, PTGR1, KIF9, KIAA0319L, SI, ZYG11A, ORMDL2, PLEKHG4B, STAP2, CMC2, TMEM41A, ATP6V0E2, AKAP7, PROSER1, TRPV6, PHAF1, TUSC3, ZNF266, GARNL3, HIBCH, EAF2, CRLS1, ZC3H12A, SLC39A10, MTARC1, PIGH, UPRT, H2AJ, POMGNT1, PCYT2, HSPA5, LRP11, PLA2G6, SUSD4, EPCAM, ARHGAP6, H1-2, ZNF223, SLC16A1, RDH16, SUMF1, PRPF39, C5orf22, SOX9, WDR7, NUP93, EMID1, RGL2, CCDC120, COL9A1, SLC23A1, FNDC4, SLITRK4, TRIAP1, BEX5, FHDC1, ACAT2, PEBP4, ARHGEF37, MAGT1, NEU1, KREMEN1, THRB, DPP4, ZNF75D, ZNF91, ATP6V1G1, APLN, COA6, ATP11B, C2orf68, TMEM178B, ABO, CD46, CHCHD1, TSTD1, ALKBH3, RRM2B, TMED3, SELENOS, CPNE4, HPN, UBE2E3, NEU3, INSIG1, C1orf115, TRAPPC13, DUOX1, PHF12, NAT1, ERGIC1, P2RY1, RAB3IP, GTF3C6, ATP6V1C2, EVX1, NAXD, ALG10B, ZNF816, ZNF776, MCCC1, CYTH1, PGM3, PHLDA2, STXBP2, PLPP6, BKGD, ZNF589, ENTPD2, ALG14, SACK1F, CAB39L, AP1S1, PKP1, ACADSB, KL, MGST1, OARD1, ESRRG, UNC80, ENPP5, PSD4, SECISBP2L, INTS2, RNF141, TINCR, AAGAB, SH3BGRL2, GFPT1, SLC7A2, IFIT1, UBE2A, TNFRSF11A, CACNG4, FLVCR1, ME3, SH3RF1, PYGL, INHBB, SIAH2, TESK2, DDX31, NOL3, ATP6V1H, RIDA, CDK5RAP1, PRKAR1B, BRCC3, CDC50B, ZBTB7B, ARMC8, EBP, HPS4, ACP3, FASN, SLC50A1, ZNF692, EPB41L5, MOAP1, CYP51A1, SPTSSB, PRDM15, FEV, ADM2, PIGO, FOCAD, PRIM2, GMNN, CASD1, ERBB3, LDHD, ING5, SANBR, ARHGAP8, CSTF3, LAMP2, QPCT, PARP9, RANGAP1, YJEFN3, TRAM1L1, FAM47E, PGAP2, AZGP1, TACC2, POP5, VGF, PLA2G4F, IGF1R, LPCAT3, DPY19L3, PET117, GALNT3, TRIM68, CAPN5, GCNT2, VPS26B, CHDH, SPA17, RELCH, PDIA5, TDRKH, TIMP4, ZNF789, UNC5D, ZBTB42, SLC13A3, CDYL2, CYP2J2, NAAA, ATP6V1A, ALOX15B, CSGALNACT1, SYT13, SHISA6, NPR3, PAK1IP1, THOP1, EML5, JPT1, H4C8, SWI5, GCLC, TRIM36, EIF4A1, PDZD11, F2RL1, COXFA4L3, TFF1, WNK3, OR51E1, CYB561, CPT1B, MATCAP1, KIFC2, GAA, ICA1, ZNF528, ERO1B, LSM14B, HPS3, IFRD1, PM20D2, KDELR3, SSTR1, ALG8, HCAR1, MARCKSL1, PTPN3, TMEM132A, STK39, JPT2, C17orf107, RBM47, ACOXL, GRHL1, COPB1, TDP2, LMAN1, ANPEP, BTD, SRD5A3, GNPNAT1, SATB1, SPAG1, PALS1, IQANK1, SLC2A10, NCSTN, BIK, MARVELD2, SUOX, UBA5, SPATC1L, CDKL5, GCAT, ZNF888, SP5, SEMA6A, HERC6, ENTPD5, PXMP4, SLC31A1, PTGR2, CYB5B, FKBP4, VSTM2L, DTX2, SHISA9, CACNA2D1, SNX25, CHD6, DOLPP1, TMCO1, TMEM209, SEC11C, CCDC159, AP1B1, ELOVL4, H4C5, CCT6B, STIM2, GLB1L, ENDOV, RTKN, GGH, APH1B, NBPF15, WDFY1, TJP2, CENPN, UTP15, SLC35E1, KCNK3, MMEL1, VIPR1, COL22A1, SURF4, SHLD2, PEX7, MAPK13, EIF2AK3, CCDC125, ZNF680, NECAB3, REEP6, TMEM9B, TCTA, IPPK, PAOX, LRRC24, CISD3, ELAC1, FRAT1, RNF20, ZNF140, LMTK2, KIF13B, SARAF, VSIG10L, CHP1, TMEM138, ATPSCKMT, OAZ3, SLC9A2, AGTRAP, EAF1, ARHGEF5, RHPN1, ZNF468, PIGM, MVK, FAM171A1, CD164, CGREF1, NAA35, ZNF613, MALT1, LSAMP, CDC14B, PPP1CA, ABCC5, ACADL, CIMAP3, BEX1, ZNF217, PPP1R13B, LIPT1, SFTPA2, KLF15, PRKCD, SYTL1, STPG1, GCHFR, EIPR1, TBC1D8B, GAMT, ZNF772, SLC6A19, FAAH, SLC22A5, ANKS6, SYT7, ANKRD37, KCTD14, GK5, DNAH8, PRRG4, TXNDC11, GSTT2B, XDH, TCEA3, TTC19, TSPAN8, COG3, FZD6, AFF3, BCAS2, SLC9A7, TMEM192, KPTN, UPK3A, CYP2R1, PRAC1, AASDH, GABRG3, NAGLU, EHHADH, TBC1D24, MISP3, RAB29, ANG, SLC67A2, ACCS, WDR35, H3C6, TC2N, FKBP5, CWH43, TMEM121B, NDFIP2, GJB1, HGD, TMEM14C, SHC2, ZNF552, TMEM167B, PPM1K, ENOSF1, GLYATL1, ZNF649, GFM1, CCDC47, MEST, TMED7, SPINT1, CDH1, RCOR1, HSD17B7, FOXA1, GP2, BNIP3, SOCS2, ODAM, SPCS2, SLC15A2, NCAM2, TMEM14A, CLGN, RLN2, PSEN1, TM7SF2, CFAP144, CABCOCO1, MAGED1, BMPR1B, ENTR1, LSS, HYOU1, HDHD2, LIG3, SCGN, BICDL2, GJC3, SERPINB5, PCNX4, C1orf74, NCAPD3, SEPSECS, ANKRD34B, HOOK2, SLC35A3, BAIAP2, AQP3, HID1, SEC61G, CCDC68, UMAD1, PRDX4, ADAMTSL1, ELL2, BPIFB2, RFLNA, PSAT1, HEBP2, SLC16A5, SP8, APIP, ADGRV1, ATP2C2, CPM, TBC1D7, SRSF6, ZNF827, RTL10, HMGB3, SQOR, PRXL2A, ALG6, SLC33A2, C19orf25, C9orf152, ZNF577, MIA2, ACP6, ARG2, GPAT4, MANF, TRA2A, SLC7A8, IRX4, CLUL1, TFAP2C, PFN2, PAK6, RALGPS1, ADPGK, PIGN, WDR6, NUDT16L1, PIGF, ATP2C1, TMEM79, CDAN1, LDLRAP1, TBL2, PLA2G4D, MAPK8IP2, SRCIN1, ZBTB37, RAB26, FXYD3, RAB27B, ACSS1, PHF8, CANT1, CCDC88C, SPG11, ATP6AP1, PTPN18, OMA1, C1orf210, NPIPB15, APOL4, HSH2D, GLMP, OAS3, PSCA, RASEF, ST3GAL6, DPYS, EPN1, TUFT1, MPPED2, PODXL2, LRIG1, CNOT11, STEAP2, KLK1, ANXA3, MEX3D, GALNT11, QDPR, SLC37A1, ACOT13, STARD3NL, SAPCD2, BMP7, OPRK1, HECTD4, SGSM2, ELAPOR1, PKP3, SDR42E1, SPAG6, ATP6V0B, LFNG, KCNK6, ADI1, ANKRD24, PILRB, MBOAT2, SHROOM2, KLK11, HSF4, SLC7A1, VBP1, CDK19, B4GALT4, MYO5C, SAXO2, LUZP2, TRPM4, ZMPSTE24, OXCT1, ALG5, HMGCR, RWDD2A, SLC33A1, EME2, TACSTD2, SELENOI, TMEFF2, LRRC59, ERLEC1, ANKRD18A, CLTCL1, CD47, KCNMB3, CCNG2, TMED2, ACAD8, ALG2, H2BC5, ZNF608, PIK3CB, AGAP4, IDH1, CNTD1, SLC35F6, RBP7, FDFT1, CREB3L4, TMEM184A, TTC39C, PPOX, HMGCS1, USP38, IL5RA, SLC10A7, TUT7, SERPINI1, MANEAL, NUDT15, RFFL, TMEM33, SPTBN2, SORD, EDA, FGFR3, ELK4, GPR160, ZCCHC2, SULT2B1, NET1, STEAP4, SLC22A23, AP1G1, NECTIN4, DYNLL2, PCP2, FAM234B, DAGLB, SLC39A9, ASRGL1, NLK, ATP8A1, GSTA4, AADAT, FAAH2, ANAPC2, COA3, MVD, STK16, C1orf116, IL20RA, SHANK2, ZKSCAN1, GLB1L3, NEDD4L, TIFA, DSC2, MBTPS2, PLA2G2A, C1orf226, CPT2, NUDT12, SLC25A37, ARHGEF38, NECTIN3, ZNF432, PGAP6, TBL1XR1, ADPRM, ARL1, IQGAP2, SYNGR2, RNF149, SGPP1, RASSF7, TMEM150C, FADS2, RBM5, AUH, CDK3, DUOXA1, ALDH3A2, TMEM205, ZDHHC20, PARP11, EMC1, GADD45G, LARGE2, FA2H, DNAJC3, ZNF563, GOLPH3, CDCP1, FMN1, PRR15L, ERI2, GSE1, SPDEF, FAM3B, RAP1GAP, P3H2, EFCAB12, MAP3K13, ZNF226, KIF21A, TSPAN1, CUX2, CHRNA2, CORO2A, TMC5, ARMCX5, ADRB2, DSP, CPD, LRRFIP2, KLK4, OPLAH, DDR1, CDS1, SIDT2, TBX3, TFPI2, LRRIQ1, ARFIP2, TMEM254, COG7, P4HB, PGM2, H2BC18, DMXL1, CEP70, SLC12A8, ASAP3, BET1, SMCO4, SLC25A17, SHLD3, MYO5B, CIB1, RHPN2, ABHD2, SLCO5A1, FUCA1, C19orf81, SPINT2, LRBA, LSR, POTEH, DNER, ELFN2, MUC3A, RALGAPA2, USP18, GTF3C1, AOX1, CADPS, SIAE, COBLL1, PTPRF, SLC30A4, CTBS, FZD5, PXMP2, SHTN1, MESP1, GNG4, TXNRD2, BZW1, SFN, PTPRN2, TECPR1, NTAN1, PEX11G, CDH26, GLB1L2, RPN2, SMARCA4, CLK2, GNMT, DDI2, SPATA13, BCAS1, TPD52, WWC1, EML2, DHRS13, SREBF2, GRK2, MB, CYB561D2, SV2B, DENND11, HHAT, TMED9, AFDN, GLUD1, GRK3, SELENOT, ERP29, SERP1, SLC2A12, CFAP69, ANO7, PTPRD, ZNF329, BDH1, TMEM125, UNC13B, PLCXD2, PCDH1, ARMCX4, VPS13B, RAD51C, SQLE, SLC1A4, NDFIP1, POLR3E, DNAJC25, FAM174B, SLC35F2, SKIC8, AOC1, PASK, FURIN, PEG10, AGA, TM9SF3, LDLRAD1, COL9A2, AIG1, CLSTN1, SCGB1D2, NUPR2, HERPUD1, CMTR2, CBFA2T2, SLC2A5, SHROOM1, CSAD, DOLK, EMC9, PIKFYVE, MACO1, IGSF9, TEP1, PIGB, MLEC, DHCR7, KCNN2, H2AC6, RNF144B, DMRTA1, CRYBG1, LYPD6B, RNFT1, C17orf58, VGLL3, RUNDC1, ACER3, FKBP2, BANK1, PLA2G7, NDRG1, PEX11A, LY6H, SYBU, ZNF493, PLGRKT, FHIP1B, TP53INP1, MCF2L, GOLM1, OGT, PC, RNF41, GPT2, DGKD, PNKP, PLEKHB1, SERAC1, GUCD1, MACIR, CNKSR1, GID8, LRRC75B, MARVELD3, OCRL, SEC16A, TFAP2A, MCEE, SRPRB, CLCN3, CCDC183, FAM199X, ZNF587B, TDRP, SERHL2, LDLR, SLC22A4, CTPS2, INTS10, TTC12, POF1B, PRKG2, JAKMIP1, SEMA4G, CLDN12, MPDU1, SLC35F5, ARAF, PAFAH1B3, MME, MAP7, MEAF6, SUFU, ASAH1, KDF1, SNAP23, NPDC1, HOXA9, ZNF112, TMEM41B, PRKCZ, MUC12, AFMID, MYCBP, PPFIA3, TGFA, HOMER2, ABCC4, SLC30A9, MARK2, ORMDL3, CHRM1, CDK17, CENPX, D2HGDH, KLK2, IKZF2, SOAT1, EIF2AK1, TMEM268, GGT1, ZNF813, ALDH4A1, EFNA3, NFYA, SIM2, PRKCI, DPY19L4, FFAR2, TBX1, GOLGA5, ACSM3, ADCY2, TMEM135, ALCAM, BOLA3, TTI1, NIPA2, C11orf71, TBC1D4, MIPEP, PGC, ACLY, CLSTN2, PDXDC1, PHF21B, BCAM, TST, ZNF816-ZNF321P, BSDC1, ACSL3, RORC, H2BC21, PRR36, RAPGEF6, MON1B, LGR4, INSIG2, CGN, RTN1, SCCPDH, ARV1, SAYSD1, RFC3, REXO5, SLC25A20, C11orf52, CCK, KLK3, CACNA1D, PDIA4, TMTC2, MED23, ASTN2, PKIA, MEIS3, LRATD1, MANSC1, FECH, LGALSL, NAP1L2, FGFRL1, HDAC8, SLC29A4, HOXB13, SYNE4, SLC52A3, MCTP2, PCSK1N, CDC42EP5, SLC25A16, LMAN1L, SLC67A1, FANCL, RNASE4, STXBP5, KIF5C, PLEKHB2, ADM, SLC37A4, OPHN1, NHERF1, ENTPD6, RCAN3, ZNF615, ZNF500, FAM110A, TAB3, DHRS7B, SEL1L3, HTATIP2, ELOVL7, SCGB2A1, NIPA1, GABARAP, EEF1E1, CNTNAP2, BRINP3, RAB3B, TOP6BL, F11R, DNASE1, NUDT4, KRT18, H1-0, AMD1, PRSS8, ZNF532, SEZ6L2, INTS12, ILDR1, CACNB4, DHTKD1, RSPH1, NAPA, ELF5, LYPLA1, CPAMD8, MST1, ATAD2, BASP1, ADRB1, NANS, CD24, COL2A1, APELA, ARFGAP3, SIRAL2, IGSF3, MCCC2, SIPA1L3, TMEM141, DSG2, UCN, ARMCX1, ARHGEF7, SRRT, SLC45A3, AQP11, QSOX2, RASSF6, LYSET, NCOA2, WNK4, WDR83, SYVN1, ENHO, UNKL, DNALI1, ASB3, C2CD2, ZNF761, TMEM187, PDSS2, TMEM164, TMEM54, MSMB, CTNNBIP1, CHMP5, USP43, CITED1, GABARAPL2, ZNF697, GPHRA, PMEPA1, TMSB15A, ORM1, GATD1, ACSL1, PLEKHH1, HEXB, NEIL2, DEGS1, IRS2, SLC17A5, PDE11A, MTARC2, CRACR2A, SEC14L2, SPON2, ADIPOR2, IDI1, CCDC167, MESD, GUSB, YTHDF1, UAP1L1, CELSR1, RETREG1, KIF1A, CD38, CMTM6, DNASE2B, TNFRSF19, GALNT7, GABRB3, MAGI1, TM9SF2, ZNF304, AACS, CAMSAP3, APOO, HACD2, BAMBI, LYPLAL1, DENND6B, PIK3R4, DERL2, TXNDC16, PTPRJ, MORN2, FYB2, ACSM1, PRDM8, GMPPB, GGA2, ESRP1, CRISPLD1, CEBPG, CST1, FRMD4B, NCOA4, COQ2, BEND3, SRGAP3, ANGPTL4, GUCY2D, PDK3, LRATD2, NLRP2, LENG8, MAGIX, DTNB, HLCS, SS18L2, NTNG2, ACE, KLHL12, CPLX3, GLRX2, GMPR, PTPMT1, ADAT2, MPC2, CADM1, SLC35A1, PGAP3, MISP, ABCC11, NSG1, ATP7B, CROT, DHCR24, PNPO, VPS54, ATP7A, IL17RC, ADCY1, RAB27A, ZDHHC9, PPP3CA, AMIGO2, NSF, PAQR4, NHSL3, LPAR3, ABAT, DACT2, IL17RB, B3GAT1, ZDHHC14, CAPS, TBPL1, ATP8B4, GLO1, GALNT12, ACOX3, NKX3-1, SMS, GNL3, FNBP1L, EFHC1, KMT5B, KDM4B, BNIPL, TTC9, WSB2, RNF103, UHRF2, COLEC12, STAM2, STYXL1, ODR4, ANOS1, NXPE4, SPRYD4, XAB2, TMEM87B, PDE9A, SLC18A2, ELMO3, SOWAHA, CYP4F8, SLC25A22, DOP1B, SCD, RDH11, SAR1B, SYT17, ST6GALNAC1, CASZ1, EPHX2, CD177, TMEM87A, PDE8B, INTS7, WDR27, MLPH, ARRDC4, CBLC, SRPRA, LRRC8B, RFPL2, DDX60L, PHGDH, CRYM, TMEM220, FAM241B, TTLL12, VEGFA, EPB41L4A, CYP3A5, SAMD13, SLC27A2, AVL9, BCOR, PRKD1, CCP110, DECR2, PHOSPHO2, SLC12A2, MS4A8, ATG4B, NAPRT, MINPP1, PBDC1, ZNF599, NQO1, CMAS, ODC1, CHAF1A, MEN1, SIDT1, SMARCA1, PLPP1, AK4, DUSP16, COBL, RLN1, CMTM8, EMB, FAM117B, SERPINB11, FUNDC1, CD9, UGDH, SLC44A4, SLC19A1, MNX1, ADGRG1, STYK1, RAB3D, SLC25A29, AGTR1, STXBP6, HSDL1, CTH, EPN3, HOXC6, SEC22A, ENDOD1, SMIM14, DCUN1D2, WDR77, OAS1, ARSD, CLDN3, TM9SF1, DCXR, GCNT1, SRP9, RAB25, GUCY1A1, NAALADL2, TTC6, DNAJA4, ARHGEF35, MMAB, TET3, TOR1B, CLDN8, ABTB3, ULK3, SLC15A1, TMX3, LYPD3, SEC24C, BCAT2, CFAP65, ACY1, CCNC, RPN1, ZNF350, ENPP4, GREB1, CASP7, BAIAP2L1, GSR, STX19, ELOVL5, RTCA, POTEG, KAZALD1, IL1R1, HIPK2, DBNDD1, NRG4, PRR16, TMEM223, H2AC8, SGMS2, CTNND2, TMC4, PCLO, MZF1, IFT57, PCCA, MYO10, CPE, EDEM3, TMEM59, COPG1, PLPP5, VANGL1, RALB, SLC35A2, ZNF28, AMPD3, YIPF1, GPR176, FOLH1, ADAM10, RAB40C, PEX10, RIPK2, NXPH4, SLC4A4, KBTBD11, OAS2, STEAP1, ACAA1, PPM1H, PACSIN2, PAK4, TTC39A, GXYLT1, TRPM8, SLC7A4, PAX9, UPK1A, PIDD1, ATP11A, IER3IP1, NEFL, AP1M2, POLE, SFXN2, PIGS, KCNH6, IGSF8, PCCB, TPMT, IDNK, PRR22, PDE10A, ADHFE1, SLC3A2, NDRG3, KDELR2, SLC39A6, CHST9, MYRIP, CREBZF, AGR2, SNRPN, ZG16B, OVOL2, NEFH, HMGCS2, ELMOD2, GPRIN2, CBLL1, SC5D, ABHD17B, BRD1, EHF, TSC22D3, GRHL2, EIF2B4, SLC36A1, ZNF525, SLC22A3, ANKH, TMEM238, LRRC26, APPL2, CNDP2, STRBP, LRTOMT, GSKIP, RAB4A, GPD1L, TMPRSS2, TFF3, PEX13, MSMO1, CMTM4, PICK1, NIPAL3, MYBPC1, BBS4, IRF6, EFNA1, TECR, PLIN5, MID2, RAB18, DNAJB11, FAM43A, G3BP2, SALL3, FLNB, ARHGAP32, RUSC1, ABHD17C, DOC2A, UGGT1, DHRS7, LAT2, TRIQK, AP3M1, ARFGEF3, CBX4, CERS4, ABHD3, PYCR1, PDCD6, PNPLA7, ELAPOR2, ATP8B1, SPOCK1, SLC5A8, CDK5RAP3, ACACA, ZNF875, C1GALT1C1, EPS8L1, TSPAN13, IMMP1L, ATP6V1D, ZNF300, EPB41L4B, ABCG1, DBI, DDAH1, SLC39A7, TARBP1, LRRC31, APMAP, NOMO1, SLC26A2, ISCA2, SLC25A18, RECQL4, CPT1A, ORM2, TRIM23, GSTO2, SMYD2, SMPDL3B, VSIG2, AIFM1, KIF12, NWD1, TESC, FAM111A, FAF2, IFI6, TXNL4B, PLXNA3, CACNA2D2, SLC49A4, EEF1A2, AMACR, HOXC4, HOOK1, MAL2, TIGD6, CSTA, MIOS, CCNO, GCC1, CAPN15, LPAR2, RABEP2, FITM2, CLMN, CAMKK2, SYT16, PAQR6, ZMYM2, FAM135A, NSUN7, CBFA2T3, ZDHHC2, VMAC, DPM2, TFPT, NBR1, APTX, GSTZ1
Column: 44321_2026_490_MOESM3_ESM.xlsx-Dataset_EV14-Luminal

Genes (45): PITX1, DEFB1, THSD4, LAMB3, MPZL2, NTF4, FGFR2, IRX3, TFCP2L1, FAT2, GABRE, DMKN, COL7A1, TNS4, NTN4, SCUBE2, FLRT3, PROM2, CSTA, KRT7, TP63, SPMIP8, KRT19, KRT5, KRT13, COL17A1, DLK2, SDC1, TRIM29, KRT23, MEGF6, CEL, KRT14, KRT17, EGFR, KRT15, ITGA2, CYP4B1, DSC3, DUOX1, CAPNS2, GATA3, ITGB4, FOXQ1, SLC14A1
Column: 44321_2026_490_MOESM3_ESM.xlsx-Dataset_EV14-Basal

Genes (446): CRABP2, ARRDC3, PIM3, GPX2, NEURL3, HLA-DQB1, SPIB, PLCH2, ANXA2, CLDN1, GJB3, SDC4, LIMA1, AGR2, TRIM2, SEMA4B, ZMIZ2, IGFBP3, KLK10, MACC1, LYZ, CXCL3, SLC4A11, LOXL4, KRT7, TNS4, RAB11FIP1, MAL2, ERO1A, PIGR, CTSB, DCDC2, GGT6, INPP5J, INAVA, SAA2, NCEH1, CHL1, TRIB1, RARRES1, ERP27, AUTS2, EPS8L1, PLEKHA6, CXCL16, FMO2, HS6ST1, CHI3L1, PHLDA2, ENC1, PI3, ITGB6, TACSTD2, KCNN4, SHROOM3, CXADR, C1RL, CELSR1, PLPP2, ARRDC2, DKK1, CST6, LIMK2, TF, TMC5, PTPN3, NFIL3, HLA-F, OCIAD2, DLG5, TRAM1, MARCKS, CYP24A1, SLC26A4, CTSH, USP54, PNPLA2, CLDN10, PTGES, NFKB2, PLAAT4, ERBB2, ADGRG1, BHLHE40, KRT13, MAFF, GSTA1, TTC7A, FGFBP1, TRPV4, CEBPB, KRT17, CXCL5, SLC5A1, TMEM45A, EGLN3, PDE8B, BIRC3, DDIT4, GNPTAB, WNT7B, RUNX1, SORL1, MYO1B, GNA15, CDH3, CLMN, MISP, LGALS3, ACHE, ST14, MAB21L4, PLD2, FRAS1, GABRE, SH3BP4, LSR, HS3ST1, MPZL3, RHOV, HK2, MIDN, EVA1C, SLPI, CFI, IER5, PLSCR1, AMOT, RAB20, KRT16, SMURF1, PPL, TNFRSF10B, ERRFI1, SLC11A2, DTX4, TP53I3, ST6GAL1, LRG1, TPBG, FOXQ1, AHR, ROBO1, NFKBIA, SLC44A4, PABPC1L, FAAH2, AGRN, TRIM47, MPZL2, ADGRF1, ADGRG6, TNFAIP2, S100A11, PCDH8, MMP10, RAB25, LAMB3, SCUBE2, B4GALT1, STEAP3, ABCC3, CREB3L1, DUSP4, SERPINA1, SLC34A2, ABHD11, HES1, TSPAN15, S100P, SPRING1, PPP1R13L, SLC5A6, TMEM178A, S100A2, PTGS2, JUP, IER2, RALGDS, CLCF1, CLDN3, ETS2, LCN2, LTF, NPAS2, KIAA1671, KRT5, RIPK4, RELB, SLC35C1, CXCL17, UNC93B1, TNFSF10, GDF15, S100A9, CHI3L2, CLEC3A, ESPN, ATP1A1, EDN1, IRF1, ACSL5, TYMP, RBM7, KRTCAP3, ARHGEF28, TUBA1C, MUC4, KRT80, TFAP2C, SLC43A2, ITGA3, PARP4, CCL2, F3, NFIB, MMP7, EFNA1, KIAA1217, CHPT1, FAT1, GSAP, PADI2, TMEM63A, ELF3, RIN2, EPS8L2, CITED4, ID1, SYNE2, PAPSS1, CRACR2B, DDR1, PDE4B, DRAM1, DUSP5, PLAU, BTG3, EXPH5, FCGBP, SAT1, TNS3, MAST4, CYP4F12, DUSP23, SUSD6, PROM1, SBNO2, RNF207, UBD, ARHGAP26, EPHA2, ITGA2, PRSS22, DMKN, TJP3, ZC3H12A, CAPN8, IFNGR1, ITGB8, WEE1, NPC2, KRT15, KCNK1, ITPKC, RAB15, STAC2, OCLN, MGAT4B, SIRPA, SHB, MYH14, THSD4, NEDD9, FUT2, SH2D3A, ASS1, FAM110C, ATF3, VAMP8, NECTIN4, DHRS3, KLF6, TNFRSF21, KLK11, EZR, MUC1, PPP1R1B, MECOM, RGCC, CTNND1, NFKBIZ, PROM2, CXCL8, ADK, NHSL3, CEACAM1, SPINT1, PI15, TFAP2A, SELENBP1, TSPAN12, AQP3, SDC1, BSPRY, PDXK, PDZK1IP1, DEPP1, TFCP2L1, ZSWIM4, NTN4, MAP3K1, DEFB1, GATA3, ATP1B1, HBEGF, TAP1, LAMC2, CIMAP1B, WFDC2, SCGB3A1, SFN, ERBB3, GRB7, PLEKHS1, MYOF, TNFSF15, SLC15A2, TRIM29, FAM3D, PISD, S100A16, KCNQ1, C19orf33, PTPRK, TFF1, LLGL2, IRX3, CNFN, BACE2, CXCL6, F11R, BMP2, KRT8, SCNN1A, TFRC, BAG1, CXCL1, LXN, NCOA7, CLDN4, HSBP1L1, MUC3A, TCIM, SUSD4, ICAM1, SOD2, VTCN1, IER3, CFB, FMO5, CDCP1, IFFO2, GRHL1, TRAF4, KRT4, B3GNT3, NGFR, C5orf46, TM7SF3, ZFP36L1, GPR87, KRT19, TBC1D2, SPP1, RASD1, GLUL, HLA-DMA, ITGB4, CLDN7, SERPINB1, PSME2, SLC4A4, GALNT18, SDC2, MICALL2, CCL20, EDN2, RARG, RNF145, FHL2, CFTR, PPFIBP2, ZFP36L2, ALS2CL, CX3CL1, S100A14, FLRT3, NNMT, TNFRSF12A, SOX9, CEBPD, CP, GABRP, GPRC5A, MUC20, ACSF2, TM4SF1, PTPRU, BPIFB1, FBP1, BCL3, SERINC2, CHAC1, KRT18, KRT23, SAA1, PRR15L, B3GNT5, SLC40A1, SECTM1, DAB2IP, KLF5, VMP1, SPTSSB, CXCL2, TGM2, BICDL2, MET, TMEM45B, GADD45A, WWC1, TAPBP, OLFM4, PERP, PTP4A1, IFNGR2, IVNS1ABP, ETV6, PATJ, ITPR3, CD82, OSBPL10, TMEM123, MYO5C, VNN2
Column: 44321_2026_490_MOESM3_ESM.xlsx-Dataset_EV14-Club

Genes (361): SPARCL1, HDAC9, KRT5, SFN, EPAS1, LMNA, FGFRL1, EMP1, MYH11, CMYA5, RPL14, TLCD2, RPGRIP1L, NUPR1, CYP1B1, DTNA, ZNFX1, RPL37A, RYR3, RPL5, UNC13A, SGMS1, SMG1, RPL30, RPL28, RPLP1, COL14A1, MT-CO1, CCL2, H4C5, SERP1, NAV2, NME4, CDC14B, TIE1, MYC, RPL12, GSG1L, GLYR1, PPP3CA, TNFSF14, ERP29, PIGR, DYNC2H1, MDGA2, NEB, RPS6, IRF1, RUNX1, NUMA1, STXBP5L, FLNA, YWHAE, NBPF1, IRAK3, STEAP2, RERE, RPL13, GALNT3, PLAU, ENPP5, RPL41, FAM53C, IMPDH2, ARFGEF3, MAK16, ERBB3, IGFN1, RPL7A, MT-ND4L, HMOX1, PCDH10, ID2, LAMA3, KIAA1549L, HSPA1B, RSRP1, SLC7A11, RPL32, RPS2, CENPI, RPS4X, SNRPD2, HEXIM1, IZUMO3, NUCB2, CFAP69, AFF1, COL1A2, RPL4, HBEGF, RPL15, CLU, KRT19, FBXO9, PEG3, RPS15, C3, RPS19, HMCN1, ACTG1, RPS15A, ADCY6, HSD17B11, PFKFB2, DST, RNF187, LDHB, PPIB, MT-CO3, ARHGDIA, TUBB, FAT2, APOD, NACA, RDH11, HLA-E, GNPTAB, GEM, SND1, SPART, MT-ATP6, NR3C1, MT-ND1, CDK19, RPL31, HSP90B1, RACK1, PNP, RPS5, MT-ND2, SLC3A2, LAMB3, HSP90AA1, MT-ATP8, DNAJB1, FERMT1, FOS, MUC19, FOSL1, GABARAP, LRP2, HDLBP, MT-CYB, RPS13, APOLD1, PFKFB3, SSH1, AHCY, CDC27, ZFP36L2, KIAA0319, ADAMTS4, CDKN1A, RPS7, RPL9, SLPI, S100A6, OR51E2, OTUD3, ASPM, ATF3, PRKD1, RPS4Y1, ZNF664, ROBO2, SLC16A7, RND3, SYNPO2, EEF2, RPS28, NPM1, AARS1, ENTPD5, RPS12, ERGIC1, PLK2, SMARCAD1, ANK2, MCM3, PDE11A, ACP3, EEF1G, PCSK5, HSPA6, RPL11, NAP1L1, TSPYL2, RPL3, DPP10, TP53INP2, EEF1A1, COL17A1, RPL37, RPL10A, DCN, LIF, SQSTM1, RPL6, PKHD1, DDC, KPNA2, CBS, PRAC1, RBMX, FOLH1, RPL18A, RPS8, MYOF, RPLP0, SOD2, TOMM20, AMPD3, SORD, AHNAK, MT-ND5, RPS25, RPSA, COL1A1, CIRBP, RYR1, PRICKLE2, HNF4A, JUN, TMPRSS2, PLK3, NEMF, RPL26, NXF1, IL6, RPS18, CDK6, CXCL8, COX4I1, COL3A1, ETS1, RPL23A, RPS9, TBCK, PABPC1, MT-ND4, TTN, HYDIN, LPXN, PDE4DIP, HSPH1, SSR2, MUC4, SPON2, EMB, SERTAD1, EIF4G2, GADD45B, IFI16, USH2A, SNAI1, PCDH15, UBC, C7, PTGS2, RPS3, MAOA, KLK3, CD59, SYNM, MCCC2, MT-ND3, ATN1, APLP2, DENND5B, CLSTN1, NKX3-1, VIM, TARP, EPB41L3, CCDC80, HSPA1A, NR4A3, PPFIA2, MSN, FSIP2, HLA-DPA1, SYNE1, AQP3, JMJD6, RPL10, CAVIN1, FABP5, EEF1A2, ARHGAP6, DDX5, SERPINE1, LRP1B, RPS11, CCN1, MUC16, CHMP1B, PARP14, RPL29, RPS24, RPL8, HSPA8, EIF3E, FOSB, RPL22, RUNX1T1, TUBB4B, PPDPF, RPL39, TXNIP, SON, SLC4A8, CLK1, ZFAND2A, EIF4B, UBB, RPS3A, SFPQ, H1-4, RTL5, SETBP1, RPL19, RPL18, EIF3H, CYCS, LCP1, EIF3D, RPL23, RPL36, ST13, EEF1D, POLR2A, EIF3L, SLC24A1, PRUNE2, TSPAN8, DAB1, SLC30A4, ANXA2, CCNI, STEAP1, KRT17, NPR2, MT-CO2, BRD2, RPL7, TCIM, TXNRD1, RPL35, CRYAB, ADAMTS9, B2M, CCNL1, ETS2, SZT2, THBS1, PPP1R12B, LGALS3, LRTM3, PPP1R15A, ABCC4
Column: 44321_2026_490_MOESM3_ESM.xlsx-Dataset_EV16-hgnc

Genes (966): CENPH, TERF2IP, JUNB, VSTM4, IFNGR1, DDR2, FICD, ANKRD36C, STAC, CLDN19, SOWAHA, AZGP1, RDH12, VN1R1, BCAR3, TRIM25, BCAS1, GAGE12J, ZNF366, SLC4A7, CREB3, DOCK10, APOD, FGFRL1, DEPDC4, SLC30A8, BSDC1, TNFRSF10D, WBP2, TNS1, ATP2B1, ELF3, RIMBP3C, NOS1AP, ST6GAL2, ZC3H6, ZNF729, CENPVL1, SMAD3, IFI35, SHB, CNNM3, APOL3, PRR23C, SLC23A1, SEC11C, HNRNPCL1, ENO2, IRF1, FNDC3A, PIGY, PNMA2, MRPL42, RHOU, HIC1, RGS4, TMEM240, TNNI1, TGIF2, MNS1, FOXD4L5, MACC1, HSPA1B, CMPK2, FYN, CMTM7, SUCLG2, GNE, TRANK1, TESK2, SACK1F, NOX1, PCDHB2, KLRD1, RGS17, NCDN, CAPN8, IQUB, RUSC1, CD209, SLAMF7, CNIH3, CCL5, ZYX, GCNA, NGRN, SREBF2, BNIP3L, SLCO2A1, SHROOM1, PARVA, KIAA0513, ATP6V0A1, S1PR3, SLC9A1, CCDC120, FAM222A, LOX, P4HA1, GPR26, PLEKHH2, TSPAN6, ADAM9, SCN2B, DNASE1, VAMP2, WNT9A, SLC6A16, PAQR7, UPK2, AFF3, SPIRE1, RBM24, SIRT2, VCY, SNRPA1, SULT1A4, PRRG1, KLRG2, OSMR, PEBP4, SMG7, MOGAT2, GBP3, GPX2, ARHGAP17, TMOD1, CDON, HBE1, MDGA1, EPN3, SULF2, CCR6, ECE2, FAM13A, TMEM143, DLC1, EPPIN, TBC1D3G, CYP11A1, DUX4, OAS1, SCNN1G, CAPN2, VWC2L, UGT2B15, TET1, UTRN, CKMT2, USP6, PCDHB11, PTK6, DEPDC1B, OVOL1, TBC1D1, TMOD4, TCEAL9, BIRC3, LTN1, KIF26A, CRLF2, IGFBP5, GJB1, ABCC10, FXYD5, COL3A1, KCNK3, ACSL3, RALGAPA2, BMP3, PARP10, RASL10B, EPB42, CLDN7, CDR2L, ITPRIPL2, WDR83OS, BNIPL, EZR, BARD1, CPNE4, UTP14C, NIM1K, ZMAT3, ADGRF4, IGFBP3, CDC42EP3, PCDHB9, LYST, KBTBD11, CACFD1, CMAS, RAET1L, IFI6, PTGIS, MALL, TMIGD2, ALDOC, NEK10, CADPS2, RPS6KA3, TOR1AIP2, HSPA4L, ARL4C, CITED1, TFRC, TMEM64, KRT80, GSTA4, BMF, BCAP29, APOL1, PALM, FANCE, CROT, TOR3A, ENO1, CYP2C18, ZNF470, KITLG, GPLD1, PCYT2, STARD4, ESRRG, DNAH5, GAGE12C, SCML1, DLL1, PFKFB4, RPS6KA6, RARB, SLC6A3, KCNQ3, HYLS1, MAPRE2, RAB27A, PCDH1, AGBL4, COXFA4L2, ALDH5A1, ERO1A, HES6, HLA-G, ZNF208, STXBP6, PKIA, ESYT3, CRISP3, URM1, SLFN5, TBC1D3F, RAD18, DACH1, DNAAF19, TNFAIP3, PSMB9, RAB27B, HLA-F, SH3PXD2A, GALNT7, CNPPD1, NPAS2, UAP1, B3GNT6, ITGB4, MBOAT2, CNNM1, AKIRIN2, PCDHB13, TRPS1, PTGER4, FSBP, APBA1, UST, CD24, LY96, LRRIQ1, NICN1, DNAH17, RGMB, FBXO9, ACOXL, TNFRSF21, ABCA12, GBP1, BOLA2, PBK, DYDC1, STC1, IL1RN, BCAN, PMF1-BGLAP, CDC14B, CNTNAP3B, SRRM5, TNFAIP8, BANK1, TAP1, HS3ST3A1, FADS1, CHRNA2, TMEM130, IFIT2, TMEM45A, TUBB2B, ABCA9, NPIPA7, SCML2, TBC1D8B, MNMIP1, LHFPL2, AREG, IGSF22, ELAVL2, TMEM229B, TUSC1, OCLN, SEMG1, CTNND2, MAJIN, PLD5, LNX2, KLF8, HSPA1L, TMEM59L, PIWIL3, MBD6, CLN3, PHLDA1, SPDYE3, ID3, GAB2, MID1, SERINC2, ANXA1, DDX3Y, APOF, SPIRE2, ROBO3, PLSCR1, RNF180, NKPD1, TVP23C, CREG2, PDE6A, RIPOR2, CAPN5, NFIL3, ACP7, LPCAT2, TMEM63A, TMEM123, CD3G, ERV3-1, PTGR2, HMGN5, ANKRD37, PLA2G4D, DLX3, SLC44A3, EXOC3L1, CLGN, SALL4, UGCG, MBLAC2, GRIK2, IL10, SERTAD1, RPS4Y1, SLC9A3, TRPV1, JUND, UCK1, PLEKHA7, SPRY4, CLU, TMEM79, UGT2B17, IQGAP2, TNNT1, BNIP3, EFEMP2, MAN1A1, GSTA1, GGTLC2, EMP1, TCTA, COL5A2, NATD1, AKAP12, PRAC1, BEST1, EHF, PLPP2, ABCA4, MS4A10, JAG1, SEMA5A, PTPRK, ENTPD1, ILDR2, PINX1, TSPOAP1, LAMB3, PAQR5, SQSTM1, CTSH, DDIT4, MINDY1, LUZP2, HOXA1, OASL, CDHR3, FRY, TINCR, GARNL3, ABHD16B, MCTP2, AK4, CNDP2, ANKZF1, SCD, TMC6, TAX1BP3, HERC3, SULT2A1, KCNQ5, PXMP4, NCAPD3, RBPJ, RNF144B, HOXC13, MBOAT7, ARHGEF17, SFTPB, SPDYE6, LDHA, HSD11B1L, RUMY2, SGK1, NPFF, DNHD1, FUT3, CPE, DUSP2, IER3, GABRA2, LIPH, EIF2AK3, PPARD, CHURC1-FNTB, PDK3, EPHA1, SP140L, TMEM51, DESI2, RETSAT, FKBP5, LRP1, PLXNA2, SLC6A20, FRMD8, CABP4, TMTC2, ARG2, PIAS2, TULP1, CCND1, HS3ST3B1, DAPK1, SNN, CCDC34, SYNE1, TBC1D3D, SECTM1, ADAMTS12, RADIL, NREP, ID2, SYNCRIP, GAS2L3, MMP24, ERAP1, NECTIN4, IL24, FKBP9, PCDHB5, CDKN2B, CD84, IFNLR1, SLC23A2, MTERF4, ARHGEF3, PRKX, CYP2J2, STK32A, AKR1C1, INMT, IRF7, GOLGA6L6, NCMAP, AADAT, CHRNA5, RIMKLA, SWT1, APLN, PLA2G2A, SLC6A6, CTSS, SLC5A7, SLIT1, FGF13, GSAP, ARHGAP19, AKR1B10, AQP3, TMEM54, DNAH7, ROR2, SHOX, GALM, ZBTB9, SLC5A11, TRMT11, ST6GALNAC5, HLF, TUBA3E, ZNF117, TGFA, SYT4, IYD, RMDN1, ADAMTS6, ATCAY, DBI, PXMP2, LIMS3, RIN2, VWA2, NUTM2A, CP, MLLT3, PDK1, HYI, GRIN3A, RUNDC3B, RIPOR3, TTC6, GABRG2, KLK3, SLC38A10, NLGN4Y, TAT, SDF2L1, GAGE13, DDB2, LILRB3, PPIAL4G, TUBA4B, TSPAN5, EFNB3, SQOR, TMEM170B, CRMP1, GBP5, ANKRD28, MOBP, FBXO27, ST3GAL5, CDC42EP1, FAM131B, DMC1, TMEM45B, ARMC7, TNFRSF19, ATOH8, ZNF516, APOL6, TXNL4B, SIX1, TFF1, EIF1AY, AGPAT2, ITGB3BP, MAGEB10, ST8SIA1, FMNL1, CCDC110, PRODH, SLC38A12, NTN4, SAP30, ELOB, FUCA2, SCNN1B, AICDA, CHD3, PGAM4, TRIB1, TPD52, HOXC4, PCDHB16, ATP2B4, B4GALNT1, GBP4, NBPF12, CEBPA, BHLHE40, MSRB1, TMEM14A, PPP3CB, PLOD2, KMT2C, FBLN2, SVOP, RCN3, DEGS1, GALNT10, BTD, RSAD2, KDM5D, HENMT1, ZBTB37, IFIH1, PARP8, TCEAL6, FUT2, MAGEB6, MAGEC2, SLC16A14, EEF1G, PPARGC1A, ZNF395, CDH8, HLA-B, LIPG, PITPNM1, BHLHA15, PVRIG, IFI44, LGALS4, CBX2, CPED1, HK2, DLGAP5, SAMD9L, SCARB1, TBC1D3H, ITIH5, SLC25A30, KIAA1210, NRSN1, EPB41L2, APOL4, SLC7A2, FFAR4, PKD1, EHHADH, TSPAN1, TTC28, ZDHHC14, GDF1, BTG3, E2F7, VAT1, SLC5A5, GPAT3, CEP250, ALOX12, SLC25A52, NADK2, PARP15, VEGFA, PPP1R14C, ATN1, ENG, ENPP5, CLEC4E, FAM156A, TMSB4X, RGPD1, SYTL2, RTN4RL1, SUSD4, TSGA13, SLC4A8, ETV1, LAMB1, CCDC154, SIGLEC8, SEC14L4, SEMA3C, ZNF410, TLR7, DGKH, CNKSR2, PIGQ, SLC9A4, ANO1, CCNG2, TTLL6, PHKA1, SLC22A3, PSMB10, DAPK2, KDM3A, BAHD1, NXF2B, MYBL1, PFKFB3, ID1, LONRF1, FHIT, PCDHB12, GREB1, DPCD, TRAM2, CD300LG, RAI2, ABCB5, TPD52L1, CCNH, ZP1, ABR, TMEM170A, PPIAL4E, PRR16, CFAP97, GPNMB, MTMR11, VEGFB, POFUT4, INSIG1, ABCC9, F10, NMT1, IDI1, GPR155, ARHGEF37, ARMC5, NFKBIZ, PUSL1, PLP2, CACNG8, PPFIA4, AMIGO2, GMPR, PDE7B, BICRA, WFDC8, DISP1, KLF7, SERPINI1, ZFY, SYT15, COL9A2, SLC30A10, SDC4, CCNG1, LNPK, CDAN1, RAP2B, SLC39A10, SPATS2L, APP, NRP1, GAGE1, ATP8B1, ACBD7, REG4, HTR2C, NQO1, ERAP2, TBXA2R, BEND7, CTAGE6, MAP2, LPCAT1, RTL8B, THRSP, NMU, TRAF2, FADS2, UBA7, SPDYE2, RGPD5, ZNF492, EFCAB12, TMEM74B, IL4R, TBC1D4, BCAM, GNPNAT1, FXYD1, PTGES, SLC16A6, SCPEP1, P2RX5, ADGRB2, NPIPB13, FRMPD2, HSPB8, SAMD9, CPNE3, CMPK1, NMI, NLRC5, ABHD4, SYCE3, IL36RN, CDHR1, SRMS, TMEM116, CEACAM6, PRSS23, AIPL1, BEND4, SPATA6, BICDL1, GBP2, IFI27L2, TCP11L2, OR2A4, AKR1C3, PFKP, MRGPRX3, FAM216A, KRT222, YPEL2, PEX11B, RAB11FIP2, HGD, SMAD7, COL13A1, MSX2, CYP4B1, NDRG1, GNB4, TDRD7, OLAH, TRIP10, RSRP1, RARG, CHRDL1, PLCB4, NPR3, ATP6V0C, SLC12A6, TMEM266, MYCBP2, SLC16A7, MS4A2, CARD16, HLA-E, CIITA, EGFR, ASCL5, MEIS3, SEC14L3, CYP2S1, METTL15, PLA2G6, SLC35B4, MERTK, PTPRN, PGK1, ARSD, TNFRSF11A, PCDHA3, OPTN, PXDNL, BACE2, SLC26A1, MYOF, NLRP12, MVP, TTC9, BRDT, ATP6V0B, NPIPA2, MAGEC1, STRADB, KCNG2, MYLK, SMAP1, PCDHB15, EPDR1, SPRN, IFIT3, ENC1, LGALS3BP, HSFX2, GOLGA6L1, GAGE2C, SMIM10L2A, CBR3, SACK1D, STK17B, SOD3, LRRC37B, PAQR4, SLC7A14, ARHGAP28, CSTA, KLK15, LY75, PCDHB14, HADHB, TSPAN15, TMEM212, ANKRD29, ACTG1, DIO3, GJB2, PNPLA3, OSBPL8, SYNJ2, ZNF99, HIPK3, ACTL10, FGD6, ZC3H12A, HMMR, SMC4, ADAM12, COLGALT2, SPON2, SRGAP3, SLC6A4, LIN7A, ODC1, LLGL2, IL17D, CLDN16, CCND3, CEACAM8, ZNF555, USP9Y, ATP8B3, HMOX1, KLF4, OTUD6A, PTCH1, SLC48A1, TAPBPL, ATP4B, TBL1Y, ISG15, E2F5, PRLR, GIMAP1, BCAT1, GSTT2B, FLG2, MYRIP, SMAD1, FLT4, CNOT6L, GBE1, ZYG11A, PRPH, NBPF11, RBAK-RBAKDN, SLC22A10, ADAMTSL4, ZMYND15
Column: 44321_2026_490_MOESM3_ESM.xlsx-Dataset_EV18-hgnc

Paper: PMC13658804 (part 3 of 4)
